Paper: PMC10244410 (part 1 of 5)
Gene lists read by software from the paper's tables and supplementary files (Rummagene). Names were converted to human gene symbols, whatever the organism studied; row order is not kept.

Column: 41467_2023_39054_MOESM6_ESM.xlsx-Sheet1-RBP; 41467_2023_39054_MOESM5_ESM.xlsx-Summary-PIE-RBP
Caption: were largely consistent with previously reported binding motifs if there were any (Supplementary Data **3**)  Supplementary Data 3
Genes (23): STAU2, YTHDC1, IGF2BP1, KHDRBS2, PUM2, SRSF1, FUBP1, KHDRBS3, SRSF3, IGF2BP2, SRSF2, KHDRBS1, TARDBP, YTHDF2, NOVA1, FMR1, CELF1, CELF4, YTHDF1, LIN28A, CELF2, LIN28B, YTHDC2

Column: 41467_2023_39054_MOESM8_ESM.xlsx-Figure_3f-Unnamed_1
Genes (44): RSL24D1, HNRNPU, HES4, CHAMP1, SPOP, PAIP2, FAM32A, RAB14, THUMPD2, TMEM101, CDKN1B, CDV3, ZNF121, WDR48, RAD21, SZRD1, RPL7L1, PUM1, WTAP, PLEKHB1, PUM2, ZBTB48, LDHA, BLM, SEPTIN7, MTF2, PPP1R8, THAP12, PHAX, ELF1, PPP1CC, WAC, FBXO44, HSPA1A, TRIM37, COA7, PIM3, RPL15, FBXO5, FBXO28, TOP2A, TRAPPC11, RNF139, CTCF

Column: 41467_2023_39054_MOESM5_ESM.xlsx-PIE-PUM2-GeneSymbol
Caption: scalability of PIE-Seq and gain more insights into RBP functions, we applied PIE-Seq to **2**  Supplementary Data 2
Genes (1954): ARF3, KLC1, TM9SF3, MYH10, HNRNPC, DHX32, NACA, SKIC8, RRAGC, DAZAP2, FAM32A, TM2D1, ARMC1, NUCLEOLIN, RCAN1, SYP, PHF20L1, ZFP36L2, C1orf198, MRPL35, PLS3, USP47, MAF, PITHD1, SOS1, GADD45GIP1, OBI1, CLPX, COX7C, HSPA13, BTRC, TVP23B, CREG1, CNBP, ALG9, ZNF503, UTP11, CCNI, SLC39A6, SZRD1, RRBP1, OGFRL1, ARIH1, RNF185, HEATR1, ARHGAP17, MIDN, HOMER2, TYMS, PAIP2, ZDHHC6, ORC3, UBQLN2, NSMCE2, ITCH, SMIM15, TGDS, C1orf52, HOXD10, MAPK6, SPTLC2, MDM2, PRCP, FAM199X, C6orf89, APP, DHX33, STRAP, PPIL1, VMA21, YWHAB, GGA2, CEP57, YME1L1, DFFB, LARP4B, GNPTAB, OIP5, TADA1, ZFAND3, PRKAR1A, C22orf39, NUDCD2, BAZ1B, KPNA2, TRIM26, MTERF2, DCK, TXNRD1, TARBP2, CNNM3, CTCF, THAP12, DAB2IP, NOP58, FBXW11, ZSCAN9, CBX6, MFSD1, DOK4, HSPA5, ID2, PPIH, CSE1L, UBAP2L, MIS12, ZNF317, HSP90B1, MCAM, PDCD7, ADD1, DUSP3, CNOT1, SH3BGRL, MET, SLC7A1, BEND3, RAC1, ZFR, SLC7A6, KIF15, CSDE1, TCTN2, RESF1, PPP2CB, ELMOD2, PYGL, CETN2, SKP1, IMMT, YY1AP1, ACLY, SRSF10, SLC35B2, BYSL, ZNF302, KRR1, TPRG1L, RAD17, PRDM4, GSTA4, RIOK2, ERCC6L, FBL, CD2AP, EXO1, RABGGTB, CENPU, KRIT1, GMEB2, TM9SF2, ANKRD49, USP8, PRPF38B, TBPL1, GMFB, SDC4, RBBP4, STAU1, DHRS2, PLCG1, GPN2, ACTN1, POLR2K, POU4F1, ARCN1, RNF138, ATAD2, GOLGA3, TMX3, ACADM, RAB5C, UBA2, LRIG1, PMAIP1, ATP6V0C, ROBO1, ELOC, DENND1A, BRI3, MID1, ST13, NKTR, PTTG1IP, MBNL1, RPL7L1, FKBP5, MGME1, SREBF2, TSPYL1, MRPS17, HNRNPH3, PSME4, ZNF143, ARPC5L, OSBPL1A, PRR14L, DVL1, ACVR1B, DNM2, TMEM203, PDIA6, KLHL15, DDX3X, ORC2, PFAS, PREP, TNFAIP1, LRP8, NUP155, FAM120AOS, VPS35, POGK, FEM1B, DNAJB5, DEPDC1, SH3D19, RAB5B, ATXN7L3, IPO7, DAG1, OGA, DLK2, KCTD6, SH2B3, PDCD10, TMEM33, PRC1, RAB18, ZNF287, SNAP47, KATNAL1, ZC3H14, NAA20, DHX8, SEPTIN2, FAM8A1, CCNB1, DYNC1LI2, MSH6, MRFAP1L1, PTP4A2, DENND4A, DENND6A, UBE2G2, NUP43, ACP1, GMPPB, VCF1, GOLPH3, GINS3, ZNF510, ZFYVE26, UBE2A, SELENOF, PTCD3, ABT1, ORMDL3, ERLEC1, RPL23A, NASP, UBA3, PPP4R2, RBBP8, GM2A, ACTR3, SH3PXD2B, FBXO9, DEDD, BIRC5, MREG, PPP2CA, TOLLIP, CLOCK, DHRS13, COA3, CBX3, CYB5D1, SYPL2, AMMECR1, RADIL, IARS2, SPTSSA, TRNAU1AP, GUCY1B1, EARS2, RAD21, SEC24A, TLCD5, TIMCC, FOXA1, SMC3, NUP50, XPO7, CNOT8, ATP5MC3, PPIA, PIP5K1C, PANK3, MFAP1, SAP18, FEN1, SLTM, ZNF260, SERINC1, U2SURP, PCGF2, PPP1R3E, NOL7, PAFAH1B2, PDS5B, SDF4, MYH9, MCM3, KHDC4, IFFO2, TRIP4, LARP4, MARCKS, ZBTB35, ATG4D, SNRNP48, SLC38A1, SF3B2, COPS8, SRPRA, HAUS4, ARL6IP1, IP6K1, TIAL1, DPM1, APMAP, WDR82, ENO2, VPS54, CCDC117, VPS8, RFWD3, RAD51AP1, TM7SF3, RABGAP1, CLSPN, UBE2I, NOTCH2, AZIN1, MAPRE1, E2F4, CLASP2, DPH5, DDX18, BRAT1, SLC30A5, ZFAND2A, SNIP1, TCERG1, FOXP1, ARL5A, RPE, HDAC2, CHEK1, NHERF1, WRNIP1, EID1, TMEM101, BTBD3, UBXN2A, GPT2, SMIM26, PPM1A, ING5, APH1A, NETO2, ANAPC13, WEE1, PIP5K1A, POFUT1, SNX5, APOBEC3C, MRPS28, GMNN, RUNX3, RAB11A, LTAP1, PUS3, SDHD, PUDP, ZC3H7B, GOT1, GOSR1, UBR7, YWHAG, SMIM10L1, CDC16, EMC4, IDI1, DESI2, SGSH, ATF3, IMPA1, GNL3, ACSL3, DYNC1I2, RAD23B, ZNF23, NDUFA6, E2F5, FASTKD1, CDC6, DCAF8, LPCAT3, CCNE1, MSL3, PRDX1, TTC13, COMMD5, EMP2, DAP, ANXA7, SDHAF2, PRPF4, TAX1BP1, GATA2, CCT6A, AP3D1, PIM3, YEATS4, NPM1, FBXO28, ZNF140, DYNC1H1, EI24, SPTBN1, LSM11, DENND11, TMEM245, RNF169, SERPINH1, NUP54, ANKRD52, RAB10, HNRNPDL, ASB8, HSF1, TGS1, DEK, NUP153, ARF6, RLIM, IPO9, MICB, IFNGR2, TWF1, KPNB1, SMC6, GTF2H5, ASNSD1, PRPF38A, ARID5B, TUBB2B, FXR2, NAXD, SELENOK, TSR1, SLC41A1, ASRGL1, MAN1A2, PHAF1, DCAF7, SPG21, MTAP, NSF, SFPQ, CDKN1B, E2F8, TRIR, GNL2, UBE2Z, KIAA1143, PSMB4, DCAF12, SDHA, FAF2, SBDS, ZNF354A, ZNF770, TIGD2, CHAMP1, RNF34, WIPF2, FARP2, ATP1B3, CHAF1B, COA7, DSG2, LAPTM4B, JPT2, UBE2E3, UCHL1, WBP11, PHLPP2, C2orf15, ZBTB33, FAM89A, BRPF3, TAF1D, TIMM50, WWP1, ZDHHC13, SCAMP2, CSTF1, CSNK2A1, TENT2, CLDND1, TRIM37, CENPV, TOMM70, ENSA, VRK2, SGSM3, B4GALT4, DST, BARD1, SERINC3, HEXA, PAK1IP1, PPT1, PITX1, C1orf174, FAT1, PPP2R5E, TBX3, RMC1, POLR2B, CLSTN1, GRPEL2, ENOPH1, PHC2, GPN1, EIF2S3, ATPAF1, HSPH1, SMIM7, SUPT16H, SSU72, MAP2K1, TEX30, BECN1, FERRY3, NCK2, MED8, OLA1, NPTX1, AGPS, DRAM2, M6PR, VCP, CBX1, TCEAL1, DSCC1, NGDN, FIRRM, COPS2, SSR1, MACIR, EIF5, CDCA4, TRMT112, EHD1, ZMPSTE24, NUP107, USP7, GTF2F2, ALG14, ADNP, SH3GL3, SNX11, SCD5, EIF2B5, PHB1, TAOK1, CCNK, CNOT6, MESD, HNRNPAB, RTL8A, TOMM20, E2F6, FOXO3, CDC7, PTPN11, CXCR4, DNAJC10, GAB1, TFAM, PCNA, MAT2A, ANAPC4, HBS1L, SECISBP2, JPT1, CEP43, RBMX, RALGAPA1, CALM2, VCL, GPC4, GALNT7, SMC1A, ZFAND6, FKBP4, ZNF584, CCNG1, MAK16, SLC19A2, NUS1, ZNF146, KAT14, CDC42BPA, NCAPD3, TMED10, FAM131A, MASTL, PPP2R2A, OBSL1, MZT1, ITPA, BAG5, TPM3, HMGB1, XPO5, OTUD4, GRPEL1, STEEP1, INTS11, RASGEF1A, KCTD3, NFYA, PPID, THAP11, ZWINT, CLTC, TPBG, FBXO45, NCOA4, SNRPG, EIF4G2, AQR, EP300, CDC123, FBXO7, CIAO2A, HIGD2A, TUBGCP4, KAT7, FBXL5, TXNL4A, RIT1, WNK1, USP12, SETD1A, MRPL50, FAM168A, RPL13, KIF1B, PPIL2, C6orf120, RBM33, PPM1B, ATAD1, MRPS23, GATAD2A, SLC39A14, RHOBTB3, TOR1A, UBE2T, TXLNG, NDFIP2, CHAF1A, SELENOT, CANX, AFF4, ACO2, CCNT1, SRRD, NMT1, SPEN, WAC, SUMO2, PHF13, SMARCAD1, RP2, QDPR, TM2D3, NAA15, NAP1L4, RTN3, TTLL12, ELF1, NR2F2, NCOR2, KCMF1, DNAJA1, EIF4B, R3HCC1L, CYCS, MTFR1, CENPQ, EFNA1, RCOR1, TSN, RBM5, SVBP, PSMC6, GCA, SRM, SGPL1, CRK, SYPL1, GOLGA4, NDUFAB1, C3orf52, BEX4, YIPF6, GALNT11, HMOX1, NFIA, HAUS8, FLOT2, CD276, SC5D, LYPLA1, RFC5, RNF146, RPL13A, SHOC2, PAXBP1, ZNF644, MORC4, NDUFAF5, MAP1LC3B, USP6NL, ASH2L, FOXK2, DLGAP5, TMEM43, YKT6, GCLM, CLDN23, CCNDBP1, JAK1, KBTBD8, ALDH9A1, EMC10, AAR2, CTDNEP1, RPS3A, HTATIP2, SUPT7L, USP22, HYCC1, CDK2AP1, ZNG1A, B3GNT2, CALM3, DUT, API5, UBE2D2, TSR2, HDDC2, CCDC66, TTK, PDHX, WDR6, RPL4, PRPS1, NAMPT, RNF220, CYLD, ENTR1, FBXO33, SPAG9, WDR89, CHMP5, RMND5A, MEF2D, CGN, CPSF4, CSNK1A1, YWHAQ, ELF2, NCOA6, KNL1, UBTF, ADGRL2, WDR19, TOMM6, SRCAP, CAPZA1, TLE4, EXOC5, RTCB, SLC38A2, SQLE, EPOP, CTBP2, TCTN1, INTS7, SRF, SCOC, DDX20, ATN1, HLA-E, IFIT5, CDIPT, EXOC6B, TMED4, CYB5B, VDAC1, RAP1A, CASP8AP2, ELAC2, ZNF397, KPNA6, TUBD1, IMMP1L, RIF1, MRPL43, SLC35E1, AVL9, PAICS, PDSS1, FAF1, BRCA1, FBXO5, EIF3J, RNF7, PRMT9, YTHDF2, TBC1D14, RRP1B, NPTN, UBE2V2, CMPK1, FBXO21, PACC1, SLC25A44, HHEX, DDAH1, XYLT2, OTUB1, NEU3, MTRR, PPP2R5C, ADAR, COX19, PWWP2A, LMAN1, CNOT7, XTBD1, GPR180, CSRNP2, RCHY1, SHTN1, SOD2, TPX2, TRIP6, ILKAP, ARIH2, NFX1, ETF1, DUS2, AMIGO1, STAG1, ZNF281, FBXL12, ANKRD13C, ASAH2B, ATXN10, MPP2, MARCKSL1, HNRNPU, SGSM2, RAD1, BNIP1, ECE1, IDH1, BAG2, RBM15B, ANKLE2, RPA2, LAMTOR5, SIAH2, TXNDC9, EFNA5, CDK1, TCEAL9, MAP2K7, RBM25, CYB5R3, DDHD2, SRSF1, ZNF514, DUSP1, CCNC, DGCR2, CLK1, SRSF3, DDB1, CDC42BPB, ARHGAP10, DLD, SHCBP1, MIEF1, TRMT6, EDRF1, TCAIM, PAK1, BLM, UBLCP1, MCL1, RFC3, RFXAP, GRINA, RNF114, CDR2, RBM39, DFFA, ZSCAN31, NCKAP1, CIAO1, CHSY1, DAP3, MAP2K5, ZMYND19, TSTD2, MAVS, ISL2, GORASP2, GNE, AKAP1, DNAJA3, WNK2, MLLT10, CHTOP, RHEB, TSPAN5, HARS2, ZFX, LUZP1, ZW10, USPL1, ARHGEF18, SAR1B, POLR2A, GNB1, SESN1, CRISPLD1, PIGH, HES6, VPS26A, GAK, ACTR8, ATP2C1, RABAC1, HPRT1, SLC2A3, PPM1F, CCT5, YIPF5, NOP14, ARL4D, CASP3, OSTM1, DHX16, RAD54B, GNG5, DHX34, ACBD3, BTBD7, STX3, MYL12B, POLR2F, TOMM7, TRIAP1, CDK16, TP53, ARHGEF26, LRRC1, PHLDB1, TMEM170A, ANKRD13A, PTS, TTC3, UBQLN1, PKM, EIF3A, GPD1L, UBE3B, CTPS2, TCF20, RANBP2, ODC1, LRP4, DPP9, ECSIT, KIF5B, YPEL3, ITFG1, AKIRIN1, RAB11FIP4, JARID2, TSEN34, SCRN1, CAMTA1, ZNF641, MRPS35, TAF4, HTATSF1, TCP1, HSF2, ARPP19, BCL2L11, F2R, GNPNAT1, EMC8, AGFG1, CORO6, HSPA1B, EFTUD2, MORF4L2, SPARC, MRPL44, MARCHF6, CWC15, TPD52L2, CAPRIN1, TRAPPC6B, NUP58, WDR3, DNAJA2, MPP1, HMCES, GATA3, TTC7B, LAPTM4A, PPP6C, CTSB, CDC23, POLE3, SLF2, GGPS1, NUSAP1, G3BP2, DCAF6, RAB4A, SH3PXD2A, SURF4, MCU, NEFM, YOD1, TOP3A, RNF14, MATR3, PSMG1, EIF4EBP2, IRS2, HNRNPL, RPL15, YWHAH, LDAH, HCFC1, PPIL4, XBP1, APEX1, BMS1, TOP2A, PRR11, RFX7, CILK1, LYRM4, HERPUD1, ARNT, ZNF195, IGBP1, NET1, AMOTL1, NDEL1, CRCP, SEMA4B, ZNF30, SLC16A1, MAP9, SIN3B, TMEM14B, LMNB2, MKRN1, TRIO, ATF7IP, UBE3A, ZNF267, TSPAN3, QRSL1, ZNF77, NUP133, KNOP1, GATAD1, GTF3C4, PSD3, SIRT1, SNN, RPL17, MCM4, ATP6V1B2, TMEM181, YY1, SH3GL1, PNPLA8, ZNF92, TRUB2, PBK, CALCOCO2, SAFB, BCL7B, ZNF639, GAA, BOD1, UBE2K, TLK2, RAB13, ACTN4, TBCA, MRPL16, TFG, LETMD1, USP36, RAPGEF2, TAF5L, MED4, HDAC3, SRSF2, ACTG1, PDS5A, EFNB2, MOB1B, UBAP2, TSC22D1, ZIC2, ERCC8, THUMPD2, IER3IP1, MTIF2, KIF3B, EPDR1, NFAT5, BCL9, DNAJC24, SLBP, REEP5, AGPAT3, TAF11, SACS, HADHA, POLR3GL, TMEM9B, EME1, DCAF13, ICMT, TENT5A, LARP1, ME2, ACTR6, MTOR, SUPT4H1, TMEM237, EIF3E, SUZ12, SIX1, USP34, C5orf15, KDM2A, BTG1, CPE, NAA50, CBR1, CDV3, UCK1, SH2D5, TERF2, ZNF567, USP15, KPNA5, TMEM230, EPC1, SP3, RMDN3, RRP15, PITPNB, ASCC1, PHAX, ATP5MK, HMGN4, UNG, LEPROTL1, IREB2, TENM3, LAMTOR1, IFNAR1, QTRT2, ARHGEF2, BRI3BP, BMPR1B, NDUFA5, NRBF2, ZXDC, GLO1, KMT2D, HDHD5, HSPA8, CMAS, PEBP1, CAMLG, RSRC2, ITGAE, FBXO8, C14orf119, TOPBP1, CCT4, DPYSL4, SLC25A5, PDIA3, RAB22A, LRPAP1, IGF2BP1, TBC1D2B, ZNF138, RIMOC1, TIMM21, DCUN1D5, FAHD1, ZFP36L1, E2F2, MTMR4, CAPN2, PPP2R2D, UST, RPS23, TBC1D23, CHD1, SFXN1, SOX12, PDE12, MAD2L1, LBR, FHIP1B, UBN1, GOLM1, DCTN6, GALNT10, LRATD2, EEF1AKMT2, ELMO2, TYW3, USP16, MLF2, PRKDC, NDC1, FAM222B, RIPK2, SEC24C, RBM8A, HLA-C, COCH, TRIP13, GDE1, BUB3, CHORDC1, TUB, DNAJC19, BAK1, NSD1, FAM219B, RAB3GAP1, ADAM17, RPS16, POLD2, MCFD2, ORC6, PCGF3, NUCKS1, ZNF688, TCOF1, FAM53B, RBM15, YWHAZ, TMEM183A, BLOC1S2, ASS1, SRP54, ABCB8, UBE2B, HSPA9, NCOR1, MED1, MIOS, TRAPPC11, TMEM128, REV1, SUMO3, GTF3C6, MCM10, POLR2D, CHMP7, FOXC1, PTEN, ZNF227, ZNF678, TEX10, SNRPB, ARL1, HNRNPA2B1, NUDT21, TOMM40, ATP2A2, CXXC5, ZDHHC5, SUMO1, EPN2, HNRNPA3, NR1D2, ANP32A, SLAIN1, WDR55, NELFA, AMD1, UXS1, ADGRA3, TBK1, DENND4B, ATP6V1D, ZC3H11A, IMP3, PLK4, CNN3, TRIB2, FASTKD3, PHF23, BPNT2, NOC3L, SUV39H2, ID4, PIM1, BORA, STAG2, SPPL3, UCK2, STMN1, PSMD10, NUB1, PCGF1, SS18L2, MBOAT7, HSPA1A, COX6A1, ACTR10, UBE2D3, HADHB, KIF18B, CRKL, BFAR, TMEM258, SORD, SLC39A3, HYCC2, HMGN2, PSMA2, JPH3, TFRC, MSL1, TMCO1, NANOS1, SNW1, CHD7, CASC3, KCTD2, LDHA, PTPN12, TRIP12, CKS1B, TDP2, FBXO17, NFATC3, RUNDC1, TMEM127, TLNRD1, CEP15, RAB14, PRPS2, PNMA1, EIF2AK1, VPS26C, NOLC1, SRP9, RAB11B, PUM2, SMARCD1, GPBP1L1, TAP2, LRRC57, DDX6, UBP1, NPLOC4, KLHL5, TXNDC15, ZNF655, VTA1, TMEM167A, TRAPPC4, DDX23, TTL, LCLAT1, MLX, SSR3, SOCS7, SPACA9, DMAC1, SERBP1, TMEM268, WDR48, TASOR, TAF2, IDH3A, AGAP3, DDX21, CLNS1A, SIN3A, RCN2, ZFYVE21, STK24, ATP2B4, FBXO30, SLC37A3, NDUFA12, VAMP2, FAM241A, PEX5, CEBPZ, TRIB1, BAZ1A, SP1, PSAT1, MTF2, GLOD4, ANAPC10, ZC3H15, RNF216, DICER1, KLHL13, TMEM70, BCL2L13, ALDH1A3, DDX11, DNAJC5, PCNX4, PDCD2, HYOU1, ZNF511, RTL6, NOL10, GTPBP4, ZC3H13, RBM27, B4GAT1, GLG1, SLC20A1, SAV1, COQ8A, SPOP, TCF7L2, LSM5, YPEL5, NUP160, BCLAF1, PEX11A, JMJD1C, ARF1, NUP210, HUS1, RBFOX2, ANKFY1, GNAI1, ATE1, VCPKMT, PCGF6, MAGOHB, CCNE2, GRSF1, AAGAB, TMEM177, LRRC42, NFATC2IP, ADORA2B, PPP4R3A, CUL3, ZBTB5, NVL, THOC7, SON, WDR26, ADRB2, MELK, METTL9, PPP1R9B, UBE2W, ADH5, KDELR2, KRT10, CSNK2A2, SMARCD2, FBXO34, PFKFB3, PTGFRN, SELENOS, DARS1, POLR3D, NFKBIA, H2AZ2, PAPOLA, TPP2, CFAP20, SNX12, RUSC1, XPO6, DCTN5, PPP1R15B, WASL, H1-0, ELOA, LRRC58, MTM1, ZSWIM7, RBM22, DPYSL2, INSIG1, POLR1B, FBXW2, MDH2, PUM1, HELLS, BCAS2, TMED5, TNFRSF21, PTPRA, MBTPS2, RFX5, RDX, SHISA5, UBE2E2, SNAPC5, AMOT, ARV1, DCPH1, FTSJ1, TMED2, SLC39A9, OXNAD1, NSUN2, HMGXB4, MCMBP, DKC1, STX2, MEAK7, TMEM87A, TMEM161B, SMC4, PIGS, SEC61A1, NSUN4, TXLNA, KATNBL1, CCN1, ZDHHC20, G3BP1, DDX52, RNPS1, XPO1, UQCRFS1, CLUH, SMCR8, CPD, TBC1D4, NXT1, MOB1A, KHDRBS1, GLYR1, TNFRSF10B, MAP2K4, PCBP1, HPCAL4, RABEP1, ATP5MG, CCZ1, KIF20B, SET, ICE1, STAMBP, BAHD1, GOLGA5, VEZF1, JKAMP, SLC30A9, FXR1, ATF4, NAA40, WDR45B, FURIN, GPR27, SMARCE1, CALU, IBTK, HMGB2, FAM53C, INPP5A, ALX4, VPS52, EXT1, CCDC50, RNF139, C15orf40, GID4, KLHL21, SLC35B4, ZMYM4, ALYREF, MRTFB, AFG3L2, DIS3, MED21, HMG20A, KAT8, IPO5, C8orf33, IFRD1, TMEM184B, WDR1, WIPI2, AMMECR1L, RNF145, ENAH, CASP2, RNGTT, RPF1, DZIP1, HSPA14, ARLN, CNOT2, MT1F, HSDL2, CCDC47, CSRP2, CCNA2, SF3B1, SETD1B, ZNF343, ABHD10, XPOT, COA8, SIX4, TRRAP, POLR3K, GPI, GPAT3, NRAS, DOT1L, CEBPD, FBXO4, ATXN7L3B, TMEM123, NECAP1, TRMT61B, RO60, MGAT2, ZMYND11, GPHRB, DUSP12, PRKRA, UNC13B, GALNT1, ARB2A, PSME3, AHRR, IGFBP4, PNO1, PABPC4, VAMP3, ZZZ3, B3GLCT, ZNF207, ARMC8, NUCB2, VPS37A, CDC42SE2, CEP55, MFSD2A, CCDC6, DDA1, ZNF121, SLC71A1, HACD3, KDM3A, ITGB1, C1QL1, TARDBP, CRMP1, CSTF2, POLA2, ATP1B1, ATP6AP1, CLCN3, JAM3, YTHDF3, CEP20, CHUK, TFDP1, BCL7A, ABCE1, MLXIP, PSMG2, MTMR2, SPCS3, PPP1R8, HECTD1, GINM1, H3-3B, MAGEF1, HLA-A, BCAR1, CERS5, RECQL, LZTS2, AXIN1, MAGED1, FKBP1B, SMPD4, PBRM1, PARD3, ABRAXAS2, ADO, METTL16, HIPK2, POM121, EXOSC2, MRFAP1, RGS19, PPP1R3D, VAPA, CCDC43, KCTD20, NUDT5, MED9, ZNF134, C3orf38, UBE2J1, TRA2B, NUFIP2, PNRC1, SRSF4, PLEKHB1, CAST, WTAP, THEM4, AASDHPPT, DYNLL1, TMPO, DDX55, CELF1, RBL2, DMTF1, SEPTIN7, PA2G4, ABHD5, C5orf24, ERH, KCTD5, PISD, GFM2, MARF1, SV2A, CD81, CBX4, CUL5, CDK12, TNFRSF10D, DAZAP1, RABIF, PAAF1, RFK, AMZ2, RRAS2, RYBP, TSLIG3A, SFT2D2, ARHGEF3, HNRNPF, AUNIP, FHL1, STARD3NL, SFR1, FNTA, STARD7, ENTREP3, ZNF609, KLHL18, UMPS, PNRC2, TSC22D3, OGFOD3, TOB1, EIF4ENIF1, CNIH1, USP42, ISCA2, CRLS1, RFC1, RAP1B, RSL24D1, CFL2, MSMO1, ZFAND5, SETD5, PDAP1, FAM174B, UBE2Q1, CDKN2AIP, FOXF2, KLF3, GLT8D1, WASF2, CSTPP1, SMAD9, CNNM4, MAFG, EMC7, CPSF7, SYNCRIP, PEA15, ARG2, OAZ2, MID1IP1, DCTD, SMNDC1, FNBP1L, HIRIP3, MRPL20, CAPZA2, N4BP2L2, HIF1AN, MRPL42, TMED3, GNAI3, LIN52, SLC35A1, RBCK1, TANGO2, ARHGAP29, MECR, PPP1CC, GATAD2B, NSD3, NAP1L1, PDIK1L, AFDN, SLC25A4, SPDL1, CDCA7L, RAB7A, RC3H2, RSL1D1, EGLN1, CDC5L, SEPTIN8, SRPK1, MTNAP1, UBE3C, SEC62, HAT1, XIAP, CIRBP, TAB2, DBN1, DDIAS, ZNF35, CCDC93, ARRDC4, HMGCS1, MAPK1, LUC7L3, PRDX6, PHF5A, EIF4G1, PSMD7, CMTM7, L3MBTL2, UBE2G1, PSMA1, HNRNPA0, RHOA, AIFM1, GTF2E1, PKDCC, FAM168B, ERP29, HAPSTR1, ATP1A1, BCOR, ZBTB22, CLK2, ARID1A, COX7B, DCTN2, KIAA1191, RBBP7, SRP72, ZZEF1, MORF4L1, MTMR12, ZHX3, SMG7, HSBP1, KDM4A, RTN4, PDXDC1, LRRC8A, YES1, PIP4K2C, SKA1, RPS6KA1, ATMIN, GOPC, NR2F1, HOXA7, USP1, SKI, LSM10, ZFP1, PIAS3, PHF10, CLASP1, LINS1, ATP5F1A, FHL2, OSBPL9, PCMT1, RAF1, LZIC

Column: 41467_2023_39054_MOESM5_ESM.xlsx-PIE-FMR1-GeneSymbol
Caption: scalability of PIE-Seq and gain more insights into RBP functions, we applied PIE-Seq to **2**  Supplementary Data 2
Genes (952): PTPN11, ZNF92, SLC39A13, KHNYN, ZNF592, RAB5C, EIF4G1, KIF2A, TXNRD1, ANGEL2, FBXO28, BRD9, TTL, RELL1, FBXW11, SNRNP200, ZW10, RNF4, SLC35E1, PURA, DDX42, LRRC57, SPOPL, HYCC1, SUCO, ENPP4, EXOC6B, OSTM1, CDK5R1, CD59, NPEPPS, YES1, IP6K1, BLTP2, ZNHIT6, DCAF10, GOLPH3, PFAS, NETO2, SNX5, MLEC, RDX, API5, INPP4A, UBE2D3, OSTC, TSC22D3, ABCB7, UBAC1, PSMD1, IPPK, POMGNT1, DDX5, CHAF1A, MAPK14, NANOS1, NCLN, INTS5, LARS1, GALNT7, EIF1AX, ABCD3, AP3D1, LINGO1, INSIG1, ABHD5, CHFR, PHTF2, KDM5C, ELK1, PRKAR2A, SFT2D2, SLC25A33, ETV3, SLMAP, MACF1, LRP5, CSGALNACT2, SECISBP2, SRPK2, MTF2, RIMS4, RBM38, OSBPL9, PPP1R12A, SCML1, ROCK2, RABGEF1, UBE2J1, CPLANE1, NEO1, AJUBA, EAF1, NCAPD3, ARMH3, TXNL4A, BMPR1B, MXD1, G3BP2, PNMA1, FLOT2, TAX1BP1, ARF6, MAP1B, SARAF, TPMT, ENOPH1, TRIM25, TRIO, KANSL2, BTBD1, JPT2, PALS1, MCM4, JADE3, LRRC58, CHMP7, NCKAP1, UBE2V2, IWS1, SLC6A15, EPOP, GCC1, IPO7, IRAK1, DELE1, KREMEN1, CCDC85C, SLC35G2, MTMR4, C2orf72, BRD3, PPIL4, TOPBP1, CBX2, ZNF503, C8orf33, FPGS, HNRNPH3, AGL, POU2F1, IL13RA1, AHNAK, ABHD13, DDX19A, JAM3, STT3B, RAB31, PRKAB2, ESYT2, TRAF4, ARL5B, ABCB8, SURF4, SLC30A5, UBP1, PALM2AKAP2, ANKS1A, RCHY1, DEK, MED29, UBXN4, NCOR1, CPNE3, HUWE1, VBP1, URB2, WASF2, EPDR1, C4orf46, KLHL11, DCPH1, AMOT, SCOC, IARS2, MRPS16, NRN1, FAM234B, SEPHS1, ARHGAP22, JPH3, MMS19, EPRS1, GAREM1, TTLL12, DEPDC1, SLAIN1, ALDH5A1, CDC7, PRTG, RAB14, SLFN11, NT5C3A, AGPAT5, KATNA1, PTP4A3, ERLEC1, TOMM20, CUL4B, ALDH1A3, SIRT1, DSCC1, RBMS1, SRP9, BCR, CREBZF, DNAJC10, UBR1, GALNT11, UBR7, CNOT7, LRBA, CAST, AGK, MDM2, GNL2, NBR1, MAPKAPK2, DLD, TBX3, RAI14, PDPK1, ZBTB39, PDXDC1, CABLES1, DNAJC21, CYREN, CHSY1, NUP98, KEAP1, HERC1, CTBP2, TMEM9B, PUDP, RECQL, STARD7, KCTD2, MAST2, SLC7A1, ZCCHC2, HIF1AN, CLIC4, CAMK2G, LIN28B, SREBF2, CENPQ, TENT5A, ZYG11B, MAZ, APBB1, CCM2, ANKRD52, TRIM44, C1QL1, CCDC138, RMND5A, MAVS, RAD21, VPS37B, NLN, SEC16A, ATAD1, FAR1, NLK, PLCG1, TBC1D13, MAP3K3, ARIH2, GATC, SNX7, SPINDOC, ELOVL4, UCHL5, CCDC90B, UBN1, LETM1, AP3M1, MCL1, ABI2, TMEM245, R3HCC1, NUDT10, HNRNPK, RRP1B, TLCD3A, TASOR, PPAT, LMNB2, BAIAP2L1, VPS33A, BRWD1, RCAN1, PCGF3, EFL1, EXOC6, GSE1, BAZ1B, UBE2Z, IPMK, CAPN15, SPCS3, ANKRD10, DROSHA, ATP2A2, IVNS1ABP, NUP107, DNAJB14, BAHD1, SNX13, C6orf120, HEATR5B, ZBED4, JKAMP, P3H4, USP15, GMFB, NF1, SSX2IP, TBC1D22B, USP22, YEATS2, PSME4, STK17B, PAFAH1B2, AMZ2, ADGRB2, SKIC8, PGD, SMARCA5, DDX3X, RPRD1A, TBC1D4, LYRM2, TAOK1, CAMKK2, CLASP1, KRR1, ALG10B, TM2D3, PPRC1, MAP2K5, MAPK8IP1, RAB40B, PSMC6, ANKRD13C, CCNT1, DHX40, EXOC3, XYLT2, IRF2BP2, CORO1C, RABEP1, UBE4A, CERK, ZBTB35, IFNAR2, DIPK2A, RANBP2, DCAF8, ERAP1, XPOT, E2F1, WRNIP1, PDS5A, MED12L, BPNT2, ANAPC1, YY1, ATG13, POLR2A, NSD2, RBM19, ATG4D, PIGK, KIF3B, KLHL21, REXO4, TENT4A, ZDHHC18, ERGIC2, TTLL4, SEC24A, RPL27A, TDG, VPS13D, TTC7B, METAP1, DDX46, LRRC8B, SMAD3, FAM171A2, RAD51AP1, GPR180, PERP, SLC25A25, MASTL, CHD4, FEM1B, BARD1, SLC38A1, ARHGAP29, SCRN1, THRA, NMT1, FAT1, LONP2, PHC2, CHUK, ADO, ANKFY1, UBQLN1, MGAT3, RAB18, ATPAF1, INTS3, TUB, C3orf38, EIF4B, PPP6R3, NAA40, EIF4EBP2, B3GNT2, DHX30, FAF2, WDR35, BICD2, PMM2, RAPGEF1, ATXN7L3B, SMARCAD1, EIF3A, PHRF1, NUB1, GAS6, KIAA1143, MYH10, UST, USP38, BRAT1, ABI1, SLC7A5, ASB1, CASP7, PGBD5, PPP6R2, PLXNA1, PLEKHB2, UBE2K, AVL9, LARP1, RAB21, FBXO11, SLC20A1, TNRC18, TIMCC, AP1G1, ZFP1, DUSP16, CSNK1D, FRMD8, FAM120A, PCSK7, FAM169A, ARPP19, INTS7, ZNF219, SKI, FURIN, EML4, RC3H2, KIF13A, IPO5, USO1, EMP2, RAB22A, SHLD2, TBC1D14, USP24, BMS1, BFAR, NUMB, NUP188, WDFY1, RER1, ASH2L, ZDHHC20, ZC3H7B, RAD17, SRF, PPFIA1, QTRT2, POFUT1, RPS3A, PIP4K2B, KDM2B, GCLC, TFAM, GPAM, ZNF200, ZNF326, AMMECR1, ILF3, USP34, LUZP1, MFHAS1, ICMT, CDCA4, PTPRF, NAA50, FAABTP, CLTC, STX2, CSNK1G2, RBM15B, FIGNL1, HDAC3, FAM32A, ELP1, HMGXB3, AGAP1, STAU1, BLM, APPBP2, TRMT2B, SSRP1, SART3, SPIRE1, MED12, DCTN5, PPP4R3A, DCTN4, CLCC1, ZFTA, NUP133, CUL4A, SPAST, IPO9, UNKL, SHISA2, UPF1, NR2C2, RFLNB, IPO4, TTC33, KLHL8, MTOR, CHCHD7, NCOA7, PDZD8, DSE, MAST3, BMAL2, CSTF3, PCNX3, EDC3, MRGBP, ACTR1B, RPL7L1, ZZZ3, R3HCC1L, UBE2G2, NUP54, CTDNEP1, SZRD1, MPG, ZKSCAN2, RAB29, SPPL3, MAPKAP1, ADAM15, SH3PXD2A, BBS4, RALGAPA1, SPTBN2, CLOCK, PHF10, RBM27, ALDH3A2, CNOT6, RNF216, FOXO3, TADA2B, PIP5K1A, E2F2, AGPS, DIAPH1, GUCY1B1, HSPA4L, KLC1, ACSL3, PKN2, MKRN1, DYNC1LI2, ASCC3, ZFP30, MEX3B, ACACA, MBTPS1, PIGA, TMED8, NRF1, WDR41, DENND4B, TAF5L, KCTD5, ANLN, ZZEF1, ZCCHC24, G3BP1, CNOT1, TOMM40L, CENPF, SAPCD2, DLG5, CDC42BPB, FBXW2, SLC9A6, HERC2, NBN, MEX3C, KDM3B, TMEM243, DENND11, PTAR1, TBC1D10B, PRMT6, TMEM167A, FAM8A1, ZFR, ATXN7L3, VKORC1L1, LIMD1, MACIR, ZNF678, NUCKS1, UBE3C, SNX12, KDELR2, NSUN4, VPS26A, SPEN, TMEM237, FYTTD1, RFWD3, CAPRIN1, DCP2, VARS2, PHKB, SMARCC1, ZNF146, TMEM181, IREB2, KLHL36, SNRK, EIF2AK2, KLHDC3, RAB11FIP2, TNPO1, RBMX, TRRAP, SUPT16H, PRKDC, RAD51B, OTUD6B, CPD, ARLN, RPL23, ARID3B, MAPK1IP1L, AMFR, TMPO, BTF3L4, CBX6, SLC35A5, SEPTIN2, RAB10, DPH2, CHD3, STAG2, SLC67A2, CGGBP1, GNPTAB, RIF1, RNGTT, RBBP6, ZC3H11A, CSDE1, MRPL42, MAN1A1, BTBD3, TRAF2, HSF2, ZFAND2B, NSD3, FZD3, RIOK1, GINS1, B4GAT1, SETD5, HEATR1, CRISPLD1, B3GALT6, NCBP3, CPSF1, MTURN, FAM168B, RCOR1, NSL1, GNA12, ZIC5, EMC8, PSAT1, NRARP, TNFRSF10B, CMTM6, RBPJ, LEPROTL1, TRIP12, APOOL, SALL2, SLC35G1, MRS2, SETD1A, ANKLE2, RBM8A, AEN, PITHD1, PIK3C2A, OSBPL11, DPP8, FBXL14, VIPAS39, SLC71A2, SMG5, ZNF264, GRSF1, WDR45B, PAGR1, UNC119B, USP9X, FIRRM, MATR3, GTF2H3, PPM1F, EID1, CDV3, ATR, MDN1, KDM2A, SP3, GXYLT1, TIMELESS, BECN1, PTPN14, NDFIP2, NPLOC4, ZFX, CCNE2, PCMTD2, MAP3K4, KNL1, PDE7A, ZFAND3, SCML2, RFX2, SLC30A1, CCDC50, TCERG1, POLR1B, SFI1, TBC1D9, SMC1A, CDK1, FAM199X, ARHGAP35, DUSP3, EPS15, EDC4, DONSON, TCF20, POLA2, KCTD12, TNFAIP1, DLG1, RRAGC, DDHD2, ELL2, METTL14, SETD7, LPCAT1, MXD4, CBR4, SNRNP48, PIK3R4, CEP192, WASF3, IGF2BP1, MPHOSPH9, GRK2, AFF4, DEGS1, EIF4G3, ADIPOR2, GOLGA3, NUDT21, FLII, PIM1, DENND5A, DCLRE1A, CPSF6, ILRUN, UBTD2, RADIL, KLHL5, FKTN, WHAMM, SYPL1, CDON, GPR27, KAT14, TMEM41B, SOWAHC, SLC71A1, COPS4, THAP12, SHCBP1, TMTC3, PTP4A1, UNC13B, ORC6, ADH5, DPP9, AKAP12, ARHGEF12, MZT1, BLTP1, SP1, CAPN2, PUM2, MICALL1, ZNF644, USP40, NRAS, SMARCD1, SACS, STRBP, SFRP1, PM20D2, HS6ST1, SLC25A17, TRUB1, SYNCRIP, TMEM65, DYNLT3, C1orf216, MIS12, C5orf15, NAA30, KIDINS220, SIX1, TFDP1, BRPF3, CCND1, ZDHHC5, H2AZ2, ASPNAT, USP36, PMAIP1, DR1, NRBF2, CALM1, MAP4, TMX3, SLC25A51, NOC3L, KMT5A, SESN1, FLNB, L3MBTL2, BAZ1A, DVL1, SNX21, CUL5, FBXO9, TSPAN31, AFDN, RXRA, ITPRIP, COBL, MAML1, ARFGEF1, CDKN2AIP, RFC1, DCAF12, MAFG, ID2, BLOC1S6, PLAGL2, KCTD20, PHAX, SRCAP, BCAR1, SMAD4, NFRKB, AMD1, RNF138, PRPF8, RNF11, SLC25A36, KLHL15, TRIM33, SON, SRRM2, FBXO33, ZFYVE16, MRPS10, AGPAT3, NUP205, WDR12, POFUT2, PRRC2B, DHX38, HCFC1, NEK4, PPP2R5A, DOK4, MKKS, PLS3, TBC1D2B, PAFAH1B1, PI4K2B, CARS2, SOD2, HMX1, WDR73, GNA11, DUSP7, ACTR3, SH3GLB1, GUF1, PTPRA, HIRA, PPP4R1, CLDND1, MKI67, SPNS1, NSF, NACC1, EIF4G2, DYNC1I2, TOP2B, HSBP1

Column: 41467_2023_39054_MOESM5_ESM.xlsx-PIE-FUBP1-GeneSymbol
Caption: scalability of PIE-Seq and gain more insights into RBP functions, we applied PIE-Seq to **2**  Supplementary Data 2
Genes (167): INSIG1, SAR1A, TAF1D, EBAG9, HNRNPA2B1, EWSR1, CCT2, RAB7A, YWHAH, KHSRP, HMGB1, MACROH2A1, BCLAF1, RAB21, WDR12, RAN, PTGES3, G3BP2, GGCT, HNRNPK, ELMOD2, DR1, SET, CPE, AAGAB, MAD2L1, YWHAZ, TCEA1, SDE2, GNPNAT1, SSR1, NPM1, STX3, RAD23B, NOVA1, ANKLE2, HMGN1, HNRNPA1, ALYREF, SLC39A6, BASP1, TMCO1, SLBP, SNRNP70, YWHAG, SRSF1, SEC63, CTSV, RBM27, SLC16A1, HMGN2, CETN2, SCD, LENG8, TRUB1, PFN2, CTNNB1, IMP3, MARCKSL1, QTRT2, PTMA, ALDH9A1, HSPA9, TM9SF3, RDX, HNRNPM, FBXO7, CCNI, GINS1, PLS3, OGT, DEK, SELENOI, LARP4, CALM2, ATP1B3, ANKRD40, TRA2A, SLC26A2, ABRACL, PCNP, HNRNPH1, TMED2, SSB, ERH, DAZAP1, ATAD1, SRSF9, TMX1, CGGBP1, ARPC5, C5orf15, LARP6, TACC3, RBBP4, SKP2, CDK2AP1, UBA5, LPGAT1, U2SURP, ANKRD13A, HCFC1, CEP20, ENGASE, RRP1B, CYCS, RPL15, KPNA2, SCOC, CDV3, HNRNPL, RAD21, SKP1, ACLY, MBIP, PCBP2, ZMPSTE24, CDKN3, SLC25A33, SELENOF, NUB1, CITED2, ANP32E, HSP90AA1, TFG, FHL1, MGST1, TFAM, RNF11, UBE2K, CNOT11, EIF3A, HNRNPDL, SS18, MED24, TOMM20, SLK, RBMX, G3BP1, MARCKS, BBX, HNRNPA3, PTPN11, TCOF1, TIPIN, PPP6C, GTF3C3, TARDBP, CDC42, MATR3, FUBP3, COPS7B, CADM1, YIPF6, CANX, CD81, DDX21, API5, RBM3, LDHA, CSGALNACT2, COMMD1, MRFAP1L1, EIF1AX, TUBB, RTN4, CAPZA1
